Paper: PMC13447095
Gene lists read by software from the paper's tables and supplementary files (Rummagene). Names were converted to human gene symbols, whatever the organism studied; row order is not kept.

Column: 41588_2026_2665_MOESM4_ESM.xlsx-Supplementary_Table_2_DEGs-names
Genes (825): RPL30, TJP1, ATP5F1B, PLTP, KIF12, FBLN5, UQCRH, GMDS, PDZK1, KTN1, PRSS23, CALM2, RPL23A, LAMA5, PPFIBP2, LAMA4, VSIG2, HOXC10, CD9, VAMP5, CHCHD10, SOX4, RPL37A, KLF2, H4C3, NFIA, GLYATL1, TMEM213, MT-ND2, UPK1A, MRGPRF, SPATS2L, ITGA8, DAG1, ARMH4, GOLIM4, APOE, CCDC85B, CCL4, SELENOP, GK, UCHL1, RAC2, COL5A1, RPS10, RPL26, MMRN2, GSTP1, RPL7, LMO2, COX20, ROBO2, AQP2, TMBIM6, CTDSPL, MT-CO2, AGRN, MCL1, MT-ATP6, RPL7A, PDLIM1, RPLP1, CLDN7, MPC1, RPL15, SERPINH1, CCN2, HSPB1, TCIM, RPS21, FLNA, DUSP1, CADM1, TSHZ2, RPL14, HLA-C, ETFB, LST1, IRX1, GNAI2, ADGRF5, ALCAM, GAPDH, IL6ST, GSN, SH3YL1, STMN1, ITIH5, YBX1, TECR, HMGB1, GGCT, IGF2, ODC1, CAV2, CD93, SLC13A1, PTGER1, AIG1, OGN, ATP1B1, RPL27A, JUND, NDUFB9, SCIN, EIF3M, CKB, MECOM, COL6A3, ZFP36, RAP1GAP, APLP2, ANK3, MT-CO1, LAPTM5, ESAM, TXNIP, CDH5, MSN, B2M, RNASE1, ADAMTS1, PCDH17, PTGR1, RPLP2, NR4A2, MAGED2, H2AZ1, FARP1, MOXD1, LGALS1, RAB11FIP1, IQGAP1, COMT, ARHGAP29, UQCR10, HSP90AA1, VCAN, TIMP3, ST3GAL6, CTSS, PCSK1N, IGFBP2, RPL22, MARCKS, OLFM3, MEF2C, RPS5, HES1, RPL31, GATM, CYB5A, ATP5MC3, SAT1, TMEM88, PDE4DIP, NASP, UBA52, HYAL2, C1QTNF12, CD151, PHGDH, FAM3D, RPS13, IFITM3, TUBB4B, ACTR2, EVA1B, CDH16, MAFB, EEF1A1, NHERF1, FXYD2, PTN, MAF, POSTN, COL4A1, GPX3, COX4I1, HCST, MSRB1, ATP6V0B, ATP6V1F, COX6B1, RDX, S100A6, LIMCH1, SLC25A6, ID1, FTH1, PYCARD, UACA, RPL9, PRXL2A, MDH1, ALDH1A1, VIM, RBMX, BCAM, HMGN3, DCDC2, BCL7A, ITGA2, ACTG1, TBX2, CLDN10, RPL10, BTG2, SUCLG1, FMO1, DNPH1, COXFA4, ENG, THBS1, NDUFA1, JUN, COL1A2, TGFBI, IGFBP7, PHLDA1, ST6GALNAC3, TYRO3, RPL5, BST2, CCL3, CLIC1, ATP5MK, DHRS2, ERP27, SERPINF1, DNER, AHI1, SMIM24, SET, DSEL, CXXC5, GUCY1A1, HLA-A, LYPD1, FAT3, ABLIM1, COX7C, HINT1, MYLK, ATP1A1, ARHGAP24, ARPC3, ADAM15, MEIS2, KRT8, PALS1, MYH10, NR2F2, ICAM2, DAB2, COL21A1, RPL32, NREP, CRIM1, TBX3, MZT2B, SPP1, FAM3B, H3-3A, CD36, DEFB1, SGK1, MARCKSL1, NPR1, TNC, COA3, MT-ND4, LSP1, MT-CO3, RPS29, SIX1, C7, IQGAP2, CYP1B1, MME, MYH9, HSP90AB1, RPS8, COX7B, A2M, FBN2, COL1A1, MPC2, EMP2, H3-3B, MT-CYB, MYL6, NACA, CXCL12, PHACTR4, RPS19, PDLIM2, IGFBP5, SLC12A1, TM4SF18, SINHCAF, FOSB, RPL4, DEK, RSPO3, LAMTOR5, MYO6, RPL19, EMID1, CPE, SRGN, TPM2, CYBA, ARPC1B, ZFP36L2, SERINC2, HLA-DPB1, HOXA10, CDH11, PLOD2, TNNT2, ACTN4, ID3, RPL13, HNRNPM, APLNR, NECTIN2, ROBO4, IFI16, PRCP, CEBPD, CALD1, PRDX6, SULT1E1, TPT1, SPINK1, CRYL1, EPCAM, TACSTD2, DDX1, COX5B, CALM1, RPS3, HLA-E, KDR, NTN4, CPXM1, RPL13A, MUC1, HCLS1, EPCIP, NOSTRIN, FLRT2, TSTD1, CLIC5, COL4A4, PCDH12, HTRA1, PTPRO, NES, CDH6, SLC8A1, JUNB, UQCRB, SPTAN1, EMCN, PCOLCE, SOX18, MDK, SLIT3, PSCA, RIPOR1, MRPS6, LCP1, ADGRG6, EDNRA, PLVAP, IDH2, CLCN5, GADD45B, TFCP2L1, VAV3, EMX1, ARPC2, AHR, ITGA1, TMEM106B, CCN1, CAMK2N1, S100A10, ESRRG, MGST3, FOS, TAGLN, PABPC1, RPS9, PLCE1, FGL2, PCP4, RALBP1, KANK3, RPL6, SAMHD1, DDN, CYFIP2, ITGA3, PTH1R, SLC48A1, GPC3, KNG1, CAVIN2, GPX1, VAMP8, PPP1R16A, RPS12, SYNPO, CSTB, HPGD, RPS15, PIEZO2, NPM1, LRP2, RPL23, EGFL7, ATP5MC1, DPP4, ACAA2, CD248, MBNL1, AMN, RACK1, REL, RASSF8, ELF3, BBLN, RETREG1, RPL34, ITM2C, EMX2, PPDPF, PLA2R1, TUBA1A, CLTA, GADD45A, MITF, ECSCR, CLDN5, ITGB2, RPSA, HSP90B1, ID2, COTL1, MTURN, SH3BGRL3, ARHGEF3, JAG1, ATP5IF1, SCNN1A, FCGRT, SLC25A5, TUBB2B, ANXA11, ID4, SPARC, QPRT, PNRC1, CAP1, PTPRC, RPL8, FN1, RPS23, FBLN1, RPL27, CD52, CRIP2, EGR1, TXN, CXCR4, SOST, PODXL, TCF21, ADGRL4, MPEG1, TCF4, LEPROT, ENPEP, PAX2, PVALB, PFN1, NFKBIA, IRX2, AIF1, TYROBP, RPS15A, ELF5, HLA-DRB1, FBP1, NPHS2, NNAT, CA12, COX5A, TMEM52B, POU3F3, FOXC1, CLDN1, FYB1, HMGCS2, EEF1B2, ACTB, SLC3A1, PTMA, TMSB4X, FXYD3, TNNI1, UPK1B, RPL3, MT-ND1, TMEM176B, COL6A2, CSF1R, SPOCK2, RPL24, SRGAP1, GDF15, CYS1, PKM, DAPL1, BLVRB, MAL2, DST, CTSC, RPL11, RAB25, COL3A1, CAVIN1, IER2, CYBB, FOXQ1, HNRNPA1, CORO1A, CAPG, NR2F1, ACP3, TPM3, TNFAIP3, CD63, ATP5F1D, HLA-DPA1, CD14, AKAP12, PEG10, DACH1, HLA-B, RPL29, IGFBP3, C12orf57, MMP2, TSPO, COL4A3, CLU, S100A4, CLEC14A, ITM2B, IGFBP4, APOM, WNK1, GATA3, TAGLN2, ATP5PF, DBI, HSPG2, STC1, COL6A1, RPS16, FCER1G, FKBP1A, IVNS1ABP, SNCG, COL2A1, PRDX2, RPL37, POU2F2, TEK, RPL36, PLP2, KLK6, SFRP1, RPL39, S100A13, RPL28, SOD2, SDC4, FBN1, RAB11FIP2, CAST, S100A16, BGN, ALDH6A1, PLEK, HCFC1R1, KCNJ1, CD2AP, RPS2, TIE1, BKGD, WASF3, TSPAN12, UPK2, RAMP2, LTBP4, LRRC32, BMP7, BEX3, KLF5, COX6C, RPL18, GCHFR, UMOD, MT-ND3, ATP6V0E1, MYL9, RIDA, CDH2, C19orf33, RPS6, FLT1, RPS3A, RPL12, SPRY1, RPL36A, ERBB4, S100A11, TSPAN1, LDHB, CTSH, RPS28, PDGFRA, CD74, HES4, PTPRD, EPB41L2, HOXD8, TGFBR3, GATA2, NDUFB1, RPS24, RPS18, DSP, TPM4, SDC1, RPL41, LIMD2, LRRC17, RPL38, UNCX, PLPP3, UQCRQ, SH3BP5, IDH1, UGT8, HMGA1, APP, TPM1, AKR1A1, SMIM22, RPS4X, KCNJ16, CRABP2, GNG11, SYT1, COX6A1, CD53, COL4A2, EPAS1, RBP1, CAV1, SLC37A4, ALDOA, EZR, AGR2, MS4A6A, HEBP2, CLDN3, RPL35, MAL, NPDC1, RPS27, RPL10A, ZEB2, RPLP0, FBXO17, CDKN1C, TMEM176A, RNASET2, CD37, LMO4, PERP, NFKBIZ, LGALS2, CCND1, HNF1B, CD83, WT1, GMFG, CD34, BCAT1, TGFBR2, RPS11, TMSB10, HSPD1, RPL35A, DSTN, RBM47, KLF6, UGT3A1, COX8A, ATP6V1B1, THSD7A, IER3, SDC2, CAPS, ANXA2, UCP2, COL5A2, ARHGDIB, DMKN, HMGN1, HLA-DRA, ADIRF, KRT19, ITGB1, PLXND1, SIX2, OLFML3, RPL18A, FSTL1, DCN, PSAP, USH1C, RHOBTB3, PTPRE, ASAH1, PTPRF, CA2, CD81, FTL, RPL21, SLC27A2, SPINT2, BSG, EIF1, BEX1, DSC2, KCNJ15, CLDN4, ASS1, KRT18, RPS14, EYA1, PAPPA2, ASRGL1, ZNF503, RPS20, CALCRL, PLAC9, AIF1L, CITED1, COL18A1, DUSP9, COBLL1, MXRA8, SPTBN1, ENO1, MFAP4, RDH10, VEGFA, NRP2, GSTM3, CCDC80, PALLD, KRT7, NPHS1, PAX8, CLDN11, OAZ1, FLRT3, CALB1, HMGN2, PDZK1IP1, TM4SF1, TPPP3, MT-ND6, TMEM100, RAB3IP, NTNG1, PTGER3, LHX1, ANXA4, S100P, EMILIN1, LGALS3, YWHAE, ETS1, CUBN, NHERF2, RPS7, CDC42EP5, RTN4, MMP7, TNFRSF1B, WFDC2, HSPE1, PTPRB, CCDC198, CRB2, DOCK8, NUDT4, TOB1, ELK3, SYNE1, ATP5MG, AOC1, CST3, PCDH18, MGST1
